Source: Rummagene, which extracts columns of genes from supplementary tables. Genes are given as human symbols even where the study used another organism, and not in the table's order.

Genes (6): CD14, CD84, CD33, CEACAM8, FUT4, OLR1
Column: 12943_2022_Article_1657.nxml--Unnamed_0
Caption: and neutrophils share mostly identical morphology and phenotype. However, PMN-MDSCs express M-CSFR and a CD**2**  The phenotypes of human PMN-MDSCs, neutrophils, M-MDSCs and monocytesCD11bCD14CD15CD66bHLA-DRCD33IL-4Rα (CD124)CD16CD84LOX1

Paper: PMC9513992
